Paper: PMC13735825
Gene lists read by software from the paper's tables and supplementary files (Rummagene). Names were converted to human gene symbols, whatever the organism studied; row order is not kept.

Column: RA-OLF-D6RA08672A-s001.pdf-1-Atom; RA-016-D6RA08672A-s001.pdf-1-Atom
Genes (5): C12orf57 C2 C3 C4A C9

Column: RA-OLF-D6RA08672A-s001.pdf-10-Atom; RA-016-D6RA08672A-s001.pdf-10-Atom
Genes (6): C2 C3 C4A C5 C6 C7
